Paper: PMC2390767
Source: Rummagene, which extracts columns of genes from supplementary tables. Genes are given as human symbols even where the study used another organism, and not in the table's order.

Column: pgen.1000090.s018.xls-Sheet1-PR_common_for_bone_and_pancreatic_tumor
Caption: labeled with red and the numbers of E-box in each gene are listed in **Table S11**  List of numbers of E-box sequences in promoter regions (−2000 to +2000) of common murine MYC target genes. Promoter sequences were retrieved for common murine MYC target genes shown in figure 9 and the numbers of E-box sequences in these regions are shown here.(0.02 MB XLS)  Click here for additional data file
Genes (26): UBE2D2, PPIH, GTF2F2, GLUD1, SRSF3, BLMH, BZW2, NHP2, MNAT1, TRIP13, DDX17, RCOR1, DNAJC2, RANBP3, EPC1, MAPK8, CCNG1, DHCR7, CLIP1, AGFG1, MMP12, UBE2B, MACROH2A1, PTPRU, ERCC5, SON
